Paper: PMC3119918
Gene lists read by software from the paper's tables and supplementary files (Rummagene). Names were converted to human gene symbols, whatever the organism studied; row order is not kept.

Column: main.nxml--Gene_symbol
Caption: to be highly conserved, with 8mer and 7mer-m8 seed regions being perfectly conserved throughout (**Table 5**)  miR-17-92 target regions are commonly conserved in Chinese hamster ovary cellsAPPBCL2L11 (Bim)CCND1CDKN1A (p21)CTGFE2F1GAB1HIF-1αHIPK3IRF1ITCHMAPK9MAPK14MYLIPNCOA3PKD1. PKD2PTENRB1RB2/p130RUNX1SOCS-1STAT3TGFBR2THBS1TSG101VEGFA
Genes (21): APP CCN2 CCND1 E2F1 GAB1 HIPK3 IRF1 ITCH MAPK14 MAPK9 MYLIP NCOA3 PTEN RB1 RUNX1 SOCS1 STAT3 TGFBR2 THBS1 TSG101 VEGFA

Column: mmc7.xls-Tabelle1-GeneSymbol
Caption: Supporting Data 3Excel sheet containing the entire list of cDNA contigs used for identification of conserved miR-17-92 binding sites in 26 Chinese hamster ovary mRNA transcripts
Genes (14): APP BCL2L11 CCN2 CCND1 CDKN1A E2F1 GAB1 MYLIP NCOA3 PTEN STAT3 TGFBR2 TSG101 VEGFA
